Gene lists read by software from the paper's tables and supplementary files (Rummagene). Names were converted to human gene symbols, whatever the organism studied; row order is not kept.

Genes (40): ACKR1, ACTA2, CD14, CD2, CD27, CD3D, CD3E, CD68, CD69, CD7, CD79A, COL1A1, COL1A2, CXCR4, DCN, DES, ENG, EPCAM, FCGR3B, HLA-DRA, HLA-DRB1, IL7R, KIT, KLRB1, KRT18, LYZ, MRC1, MS4A1, NRP1, PECAM1, PLAUR, PRDM1, S100A4, SLC26A3, TFF3, TNFRSF17, TPSAB1, VWF, XBP1, ZBTB16
Column: 12967_2025_7267_MOESM2_ESM.docx-1-gene

Paper: PMC12607228
